Gene lists read by software from the paper's tables and supplementary files (Rummagene). Names were converted to human gene symbols, whatever the organism studied; row order is not kept.

Genes (29): ALB, BCL2L1, CASP3, CASP9, CDKN2A, CRP, CXCL8, EGFR, ERBB2, ESR1, FOS, HIF1A, ICAM1, IGF2, IL6, MAPK1, MMP1, MMP2, MMP3, MMP9, MYC, NOS3, PGR, PLG, PPARG, TIMP1, TLR2, VCAM1, VEGFA
Column: BMRI2022-5780936.nxml--Target
Caption: average value 20.4 were statistically sorted according to the degree value of intermediate proximity (**Table 2**)  List of key target proteinsALBIL6EGFRVEGFACASP3MYCESR1MMP9MMP2MAPK1FOSERBB2CXCL8PPARGPLGICAM1CDKN2ATIMP1MMP1BCL2L1HIF1ATLR2NOS3MMP3VCAM1CRPPGRCASP9IGF2

Paper: PMC9217541
